Source: Rummagene, which extracts columns of genes from supplementary tables. Genes are given as human symbols even where the study used another organism, and not in the table's order.

Genes (23): OSBPL7, TYR, HTRA1, HNF4A, HOXB13, PALB2, LDLR, CHEK2, MITF, CLPTM1, SAMHD1, SORL1, TREM2, OCA2, BRCA2, PAM, ANKH, CDKN2A, DNMT3A, SLC22A3, GCK, ATM, BRCA1
Column: v1.xml-Table_1-Unnamed_2; pnas.2525288123.sapp.pdf-6-Gene

Genes (13): CDKN2A, CLPTM1, BCAM, APOC1, APOC2, HOXB13, TCF7L2, TREM2, SNX11, PITPNB, COPZ2, ZNRF3, TOMM40
Column: v1.xml-Table_2-Unnamed_2; pnas.2525288123.sapp.pdf-7-Gene

Genes (6): PALB2, ATM, DNMT3A, BRCA1, CHEK2, BRCA2
Column: pnas.2525288123.sapp.pdf-4-Gene

Paper: PMC12956888
